Source: Rummagene, which extracts columns of genes from supplementary tables. Genes are given as human symbols even where the study used another organism, and not in the table's order.

Genes (902): AASS, ABI3BP, ABRA, ACADL, ACSL4, ACSS3, ACTN2, ACVR2A, ADAMTS16, ADAMTS18, ADAMTS20, ADAMTSL1, ADARB2, ADCY2, ADCY8, AGPS, AGTR1, AK5, AKR1E2, AKT3, ALDH1A1, ALDOB, AMOT, ANKFN1, ANKH, ANO3, ANO5, ANTXR2, ANXA10, AOAH, APBB1IP, APOB, ARHGAP15, ARHGAP28, ARMCX2, ARRDC4, ASPH, ATF2, ATOH1, ATP10A, ATP10B, ATP13A5, ATP5MC3, ATP6V1G3, ATP8A1, AVL9, AVPR1A, B3GALT1, B3GAT2, BAALC, BAAT, BACH2, BCL11A, BET1, BHLHE22, BHLHE40, BICC1, BLID, BPNT2, BTBD3, BTNL2, C10orf120, C16orf82, C1orf87, C5orf46, C6, C6orf58, C8orf34, C9orf72, CA1, CA10, CA2, CA3, CACNA1A, CACNA1E, CACNA2D1, CADPS2, CALN1, CAMK2D, CAMK4, CAND1, CASQ2, CAST, CAVIN2, CCDC152, CCDC190, CCDC39, CCDC60, CCDC71L, CCDC90B, CCN1, CCN2, CD1C, CD53, CDC14C, CDC42EP3, CDCA7L, CDH12, CDH2, CDH6, CDIN1, CDK14, CELF2, CFAP299, CFAP418, CFAP90, CFH, CFHR1, CFHR3, CFHR5, CHIC2, CHRM2, CHST8, CHST9, CHSY3, CLDN1, CLDN16, CLDND1, CLEC14A, CLVS1, CMKLR1, CNBD1, CNGB3, CNR1, CNTN3, CNTNAP2, CNTNAP4, COL12A1, COL19A1, COL1A2, COL22A1, COL6A5, COL6A6, COL8A1, COL9A1, COPS9, COX7C, CPA6, CPED1, CPNE8, CPS1, CR1, CR2, CRBN, CRCT1, CRISPLD1, CRNN, CRPPA, CRY1, CRYBG3, CSAG1, CSAG3, CSMD2, CSRNP3, CTSV, CWC22, CYB5R4, CYP11B1, CYP7B1, CYTIP, DAB2, DAZL, DCBLD1, DCBLD2, DCLK2, DDX18, DEFA1, DEFA3, DEFA4, DEFB110, DEFB112, DEFB113, DEFB114, DLG2, DLGAP1, DLX5, DLX6, DMRT2, DNAJC19, DOCK2, DPP10, DPP6, DPPA4, DPYS, DPYSL3, DYNC1I1, DYNLRB2, E2F7, EFEMP1, EFNA5, EGFR, EIF3E, EIF5A2, ELL2, ELMO1, EMC2, ENPP5, EOMES, EPB41L3, EPDR1, EPGN, EPHA3, ERCC4, ERMN, ESRRG, ETAA1, ETS1, ETV1, EXOC2, EXT1, EYA1, F13A1, FABP4, FABP5, FABP9, FAM110C, FAM135A, FAM135B, FAM162B, FAM204A, FAM81B, FANCL, FASTKD3, FBXL4, FBXO33, FBXO38, FCRL4, FCRL5, FERD3L, FEZF2, FGA, FGF12, FGF5, FGG, FICD, FLG, FLG2, FLRT2, FMO1, FMO2, FMO3, FMOD, FOXA2, FOXF1, FOXG1, FOXI2, FOXN3, FOXP2, FOXQ1, FRMD4A, FSHR, FXR1, FZD8, GABRA1, GABRA5, GABRA6, GABRB2, GABRB3, GABRQ, GABRR3, GALNT17, GAS1, GBE1, GCSAML, GGTLC1, GJE1, GK2, GLRB, GNAI1, GNG11, GNGT1, GOLGA6L2, GOLGA8B, GOLIM4, GOLM1, GORAB, GPM6B, GPR149, GPR15, GPR151, GPR37, GPR85, GPRC6A, GRIK1, GRIN2A, GRIN2B, GRIN3A, GRM1, GRM3, GRM7, GRM8, GRXCR1, GYG1, HAND2, HAS2, HDDC2, HEATR1, HGF, HLA-DQA2, HLA-DQB1, HLA-DQB2, HLA-DRA, HLF, HMCN1, HMGA2, HMHB1, HNF4G, HRNR, HS3ST2, HS3ST4, HS3ST5, HTR2A, HTR4, HYCC1, ICE1, IFNE, IGSF11, IKZF1, IL12B, IL17A, IL18R1, IL1R1, IL1RAP, IL5RA, IL7R, IRS4, IRX1, IRX2, ISCU, ISL1, ITGA1, IVNS1ABP, JAG1, JAKMIP2, KANSL1L, KCNA2, KCNA3, KCNAB1, KCNB2, KCNH5, KCNH8, KCNIP4, KCNJ6, KCNMB2, KCNN2, KCNQ3, KCNQ5, KCNT2, KCTD8, KEL, KHDRBS3, KIAA0408, KIAA1217, KIAA1549L, KIFAP3, KLF14, KLF7, KLHL14, KLHL7, KPLCE, KPRP, L3MBTL4, LAMA2, LAMA4, LCE1A, LCE1B, LCE1D, LCE1E, LCE1F, LCE2A, LCE2B, LCE2C, LCE2D, LCE3A, LCE3B, LCE3C, LCE3D, LCE3E, LCE4A, LCE5A, LCE6A, LDAH, LDB2, LELP1, LGR5, LHFPL3, LIN7A, LMBRD1, LOX, LPAR1, LRAT, LRFN5, LRIF1, LRP1B, LRP2, LRPAP1, LRRC72, LRRC9, LRRCC1, LRRIQ1, LRRK2, LRRN1, LUZP2, LY86, LYPLAL1, MAF, MAGEA1, MAGEA4, MAGEA6, MAGI2, MAP3K7, MBIP, MBNL1, MC3R, MCHR2, MCTP1, MCTP2, MDFIC, MED13, MEF2C, MEI4, MEOX2, MGAM, MGAT4C, MGMT, MINDY3, MKRN3, MMD, MMS22L, MNS1, MOB3B, MOG, MORC1, MRGPRX1, MROH2B, MROH9, MRPL50, MRPS9, MSC, MT1HL1, MTHFD2L, MTUS2, MUSK, MYCT1, MYL1, MYO3A, MYOCD, MYRIP, MYT1L, NADK2, NAV1, NAV3, NECTIN3, NEFL, NEK7, NELL2, NEUROD6, NFE2L2, NHLH2, NIPSNAP3A, NIPSNAP3B, NKAIN2, NKAIN3, NKX2-2, NKX2-4, NLGN1, NME8, NMUR2, NOS1, NOVA1, NOX3, NPAS3, NPBWR1, NPSR1, NPVF, NPY, NR3C2, NREP, NRN1, NRSN1, NRXN3, NSMAF, NTMT2, NTNG1, NTRK2, NUDCD1, NUDCD2, NUP42, NWD2, NXPH1, OGFRL1, ONECUT1, OPRM1, OPTC, OR10C1, OR11L1, OR12D1, OR12D2, OR12D3, OR13C2, OR13C3, OR13C4, OR13C5, OR13C8, OR13C9, OR13D1, OR13F1, OR14A16, OR14J1, OR1B1, OR1L1, OR1L3, OR1L4, OR1L6, OR1L8, OR2A14, OR2A2, OR2AJ1, OR2B3, OR2C3, OR2H1, OR2J1, OR2J2, OR2J3, OR2L13, OR2S2, OR2T10, OR2T11, OR2T29, OR2T34, OR2T8, OR2W1, OR5AC2, OR5H1, OR5H14, OR5H15, OR5H2, OR5H6, OR5K1, OR5K2, OR5K3, OR5K4, OR5V1, OR6V1, OR9A4, ORC5, OSBPL3, OSR1, OSTN, OTOL1, OTOS, OTUD7A, OTX2, OXR1, P2RY1, P3H2, PAG1, PAK5, PAPPA, PAPPA2, PAQR3, PARP11, PASD1, PAX1, PCDH19, PCLO, PCSK1, PCSK2, PCSK5, PDC, PDCD10, PDE11A, PDE1C, PDE3A, PDGFC, PDGFRA, PDK4, PDP1, PDZRN4, PELO, PENK, PEPD, PEX2, PEX5L, PF4, PGAP4, PHACTR1, PHACTR3, PHYHIPL, PID1, PIEZO2, PIGK, PIRT, PITRM1, PIWIL1, PKHD1, PKHD1L1, PLA2G4A, PLAAT1, PLAG1, PLCXD2, PLCXD3, PLD5, PLK2, PLPP4, PLPPR1, PLSCR1, PLSCR5, PMP2, POC5, POGK, POU3F2, POU3F3, PPP1R17, PPP1R2B, PPP1R3A, PPP2R2B, PRDM1, PRDM8, PRELP, PREP, PREX2, PRKCQ, PRKD1, PROX1, PRR9, PRRX1, PRSS1, PRSS37, PRSS58, PRUNE2, PSMB9, PTER, PTGER4, PTGS2, PTN, PTPRC, PTPRD, PTPRT, PTPRZ1, PUM3, RAB32, RAB3C, RAB3GAP2, RAI14, RALYL, RANBP3L, RARB, RBFOX1, RBIS, RBM46, RBMS3, RCAN2, RECK, REG3A, REG3G, RELN, RETNLB, RFPL4B, RFX6, RFX7, RGMA, RGPD4, RGS1, RGS13, RGS2, RGS4, RHOJ, RIMBP2, RIOX2, RIPPLY2, RNF144A, RNF146, RNF175, RNF20, RNF217, ROBO2, RORA, ROS1, RP1, RRP15, RSAD2, RSPO2, RYR2, SAMTOR, SATB1, SBSPON, SCGB3A2, SCN10A, SCN1A, SCN2A, SCN3A, SCN7A, SCN9A, SDHAF3, SEL1L, SEM1, SEMA5A, SEMA6A, SERTAD2, SERTM1, SETMAR, SEZ6L, SFMBT2, SFRP2, SGCD, SGCE, SGIP1, SGO1, SHISA6, SHPRH, SIAH3, SKAP2, SLC24A2, SLC25A13, SLC27A6, SLC35F1, SLC35F4, SLC38A11, SLC5A12, SLC5A7, SLC6A15, SLC7A14, SLC8A1, SLC8A3, SLC9C1, SLCO5A1, SLIT3, SLU7, SMC2, SMCP, SMIM30, SMIM31, SNAP91, SNCAIP, SNX16, SOFU1, SOSTDC1, SOX14, SOX17, SOX2, SP8, SPATA16, SPATS1, SPDL1, SPINK1, SPINK13, SPINK5, SPINK6, SPINK7, SPINK9, SPOCK1, SPRR1A, SPRR1B, SPRR2A, SPRR2B, SPRR2D, SPRR2E, SPRR2F, SPRR2G, SPRR3, SPRR4, SRD5A2, SRFBP1, SRRM4, SSTR1, ST6GAL2, ST6GALNAC3, STARD3NL, STARD4, STEAP1B, STK32A, STMN2, STX7, STXBP5L, STXBP6, SULT1C3, SV2C, SVEP1, SYNDIG1, SYPL1, SYT1, SYT16, TAAR1, TAAR2, TAAR5, TAAR6, TAC1, TACR1, TAFA1, TAS2R1, TAS2R16, TBPL1, TBX18, TCERG1L, TCF21, TCF4, TDRD15, TENM2, TENM4, TES, TEX48, TEX53, TFAP2B, TFAP2D, TFEC, TFPI2, TG, TGFB2, THSD7B, TLE3, TLE4, TLR4, TMCO5A, TMEM106B, TMEM108, TMEM132B, TMEM132C, TMEM132D, TMEM207, TMEM225B, TMEM229A, TMEM232, TMEM244, TMEM71, TMPRSS15, TNC, TNFRSF19, TNFSF15, TNFSF4, TNFSF8, TOMM7, TOX, TPD52L1, TPR, TRAT1, TRDN, TRHDE, TRHR, TRNT1, TRPA1, TRPC4, TRPC7, TRPM3, TRPV5, TRPV6, TSBP1, TSHZ2, TSLP, TSPAN8, TSPYL5, TTC29, TUBA3C, TUT7, TWIST1, TYRP1, UBD, UBE2U, UNC13C, UQCRFS1, USH2A, VGLL2, VGLL3, VIP, VMA21, VSNL1, VWC2, VWDE, WDR11, WDR36, WDR72, WSCD1, WSCD2, XCL1, XCL2, XKR4, ZBED2, ZBED8, ZBED8L, ZBTB18, ZBTB20, ZDHHC2, ZEB2, ZFHX4, ZIC1, ZKSCAN2, ZKSCAN8, ZNF165, ZNF311, ZNF385B, ZNF385D, ZNF394, ZNF462, ZNF474, ZNF521, ZNF536, ZNF704, ZNF804B, ZP4, ZPLD1, ZSCAN16, ZSCAN25
Column: 13059_2021_2465_MOESM2_ESM.xlsx-NucS9-gene
Caption: lists were found in Additional file 1: Suppl. Notes, Fig. S16 and Additional files **2**  Additional file 2. The lists of cell type-specific NucSs-genes for MCF7

Genes (1380): AAGAB, AAMP, ABCE1, ABHD10, ABI1, ABI2, ABITRAM, ABT1, ACAP2, ACBD6, ACTL6A, ACTR2, ACYP1, ADAM10, ADAM17, ADAMTS19, ADAT1, ADCY1, ADISSP, ADPGK, AFF4, AFTPH, AGFG1, AHCTF1, AHR, AIMP1, AKAP1, AKR1E2, ALDH16A1, ALG8, ANAPC13, ANAPC5, ANKHD1, ANKRD17, ANKRD39, ANKRD46, ANKRD61, ANLN, ANP32B, ANXA7, AP1AR, AP1G1, AP4B1, AP5S1, ARAF, AREL1, ARFGEF1, ARHGAP12, ARHGAP5, ARID2, ARID4A, ARID4B, ARIH1, ARL1, ARL5A, ARL8B, ARLN, ARMC10, ARMC8, ARMCX3, ARMCX5, ARRDC4, ARV1, ASB6, ASB7, ASF1A, ASF1B, ASH1L, ASXL2, ATAD2, ATF5, ATG12, ATG3, ATG5, ATIC, ATL2, ATOSA, ATOX1, ATP1A1, ATP2B1, ATP5PF, ATP6AP1, ATP6V1C1, ATP6V1H, ATXN2, AUNIP, AVL9, B3GALNT1, B3GALNT2, B4GALT1, BARD1, BATF, BAZ1A, BBIP1, BCAS2, BCCIP, BCL10, BCLAF1, BDP1, BIRC6, BLZF1, BMI1, BMS1, BPNT2, BRICD5, BRIP1, BRMS1L, BROX, BRWD1, BTBD1, BTBD7, BUB1, BZW2, C15orf61, C1D, C2orf15, C2orf69, C3orf49, C5orf34, C8orf76, CA12, CACNG4, CALML4, CAMSAP2, CAND1, CANX, CAPN7, CAPZA2, CAST, CBLL1, CBX5, CCDC174, CCDC47, CCNB1IP1, CCNB2, CCNC, CCNE2, CCNG2, CCNH, CCNI, CCNJ, CCNK, CCNT2, CCP110, CCT2, CCT4, CD151, CD2AP, CD302, CD46, CD47, CD58, CDC26, CDC27, CDC40, CDC42BPG, CDC42SE2, CDC50A, CDC5L, CDC73, CDH1, CDK16, CDK2AP1, CDK5RAP3, CDKN2C, CDR2, CELSR2, CENPL, CENPN, CENPW, CEP350, CEP55, CEP95, CEPT1, CETN3, CFAP119, CHAC2, CHCHD7, CHD1, CHD4, CHD7, CHD8, CHLSN, CHML, CHMP2B, CHORDC1, CHPF, CHRAC1, CHRNA5, CHST15, CHURC1, CIAO2A, CIBAR1, CIP2A, CKAP2, CKAP2L, CKAP5, CLCC1, CLIC1, CLK4, CLN6, CLNS1A, CLPX, CLTC, CMC2, CNOT11, CNOT2, CNOT4, CNOT6, COBLL1, COIL, COP1, COPB2, COPS3, COPZ1, COQ10B, COQ6, COX11, COX17, COX20, COX5A, COX6A1, CPEB2, CPEB4, CPSF2, CPSF6, CRBN, CRCP, CREB3L4, CRNKL1, CSE1L, CSNK1G3, CTNNA1, CTNNB1, CUL3, CUTC, CXCL12, CXCR4, CXorf38, CYB5B, CYBA, CYP51A1, CYRIB, DAP3, DARS1, DBF4, DBNDD1, DCAF13, DCAF4, DCAF5, DCP2, DCTN4, DCUN1D1, DDX17, DDX20, DDX21, DDX27, DDX42, DDX46, DDX59, DEPDC1, DERL1, DGKE, DGKH, DHX36, DHX9, DIABLO, DIAPH1, DICER1, DIP2A, DIPK2A, DIS3, DLD, DLG1, DMTF1, DNAJB11, DNAJB14, DNAJB7, DNAJC15, DNAJC19, DNAJC2, DNAJC25, DNPH1, DPM1, DPP7, DPY19L4, DRC4, DSP, DUSP11, DUSP16, DUSP4, DYNC1LI1, DYRK1A, E2F6, EBAG9, ECHDC1, ECHS1, ECT2, EDC3, EDRF1, EED, EEF1AKMT4, EEIG2, EID3, EIF2A, EIF2AK1, EIF2AK2, EIF2AK3, EIF2B1, EIF2S1, EIF2S3, EIF3E, EIF3H, EIF3M, EIF5B, ELF1, ELP2, EMC2, EMC3, EMP2, EMSY, ENDOG, ENO1, EPB41L5, EPC1, EPC2, EPCAM, EPHA4, ERBIN, ERCC6L2, ERF, ERLIN1, ERMP1, ERO1A, ESCO1, ESR1, ESRP1, ETFA, ETNK1, EXOSC8, EZH2, FAF2, FAM120AOS, FAM133B, FAM13B, FAM162A, FAM199X, FAM204A, FAM8A1, FAM91A1, FANCI, FANCM, FASTKD2, FASTKD3, FBXO45, FBXO7, FBXO9, FBXW11, FEZ2, FGFR1OP2, FIP1L1, FIRRM, FIS1, FKBP3, FLNA, FLRT3, FMC1, FNBP4, FOSL2, FOXJ3, FRS2, FSAF1, FSBP, FUCA2, FUT8, FXR1, FZD4, FZD6, GABPB1, GAN, GCA, GCC2, GDAP1, GDE1, GDI1, GEMIN2, GEN1, GET1, GFM1, GFM2, GFRA1, GGPS1, GHITM, GINS1, GIPC1, GLCCI1, GLE1, GLIS2, GLO1, GLRX2, GLRX5, GMFB, GMNN, GMPS, GNPNAT1, GOLGA4, GOLGB1, GOLPH3L, GPATCH2, GPBP1, GPER1, GPR22, GPSM2, GRHL1, GRHL2, GRPEL2, GSK3B, GSPT1, GSTO1, GTF2A1, GTF2E1, GTF2H3, GTF3A, GTF3C3, GUK1, GVQW3, H2BC12, H4C9, HACD2, HARS2, HAT1, HAX1, HBP1, HBS1L, HDAC2, HDDC2, HDGFL3, HEATR6, HECTD1, HELZ, HELZ2, HENMT1, HERPUD1, HID1, HIGD1A, HIKESHI, HINT3, HIPK1, HIRIP3, HLTF, HMGA1, HMGB1, HMGCR, HMGCS1, HMMR, HNRNPH2, HNRNPLL, HOOK1, HPRT1, HPS3, HRAS, HSD17B10, HSDL1, HSF2, HSP90B1, HSPD1, HSPH1, HTR2B, HUWE1, IAH1, IDH3A, IDH3B, IDH3G, IFIT1, IFRD1, IK, IKZF2, IKZF5, ILRUN, IMP4, INIP, INPP4B, INTS12, INTS13, INTS14, INTS2, INTS6, INTS8, IPO4, IQCB1, IQCE, ITGAV, IVNS1ABP, JADE2, JUP, KANSL2, KCNJ14, KCNK1, KCNRG, KCTD13, KCTD2, KCTD3, KCTD4, KDM5B, KIAA1586, KIF11, KIF23, KIF5B, KLC1, KLF3, KLF5, KLHDC2, KLHL20, KLHL36, KMT2A, KMT2C, KMT2E, KMT5A, KMT5B, KPNA1, KPNA4, KRCC1, KRTCAP2, KYNU, L3HYPDH, LAD1, LAMA5, LAMP2, LAMTOR2, LAMTOR3, LAMTOR5, LATS1, LCOR, LDHA, LDHD, LEMD3, LEO1, LGALS3, LIAS, LIN7C, LLPH, LMBR1, LMNB1, LMTK2, LNX2, LONRF2, LRIF1, LRPPRC, LRR1, LRRC14, LRRC58, LSG1, LSM14A, LSM5, LUC7L2, LUC7L3, LY6G5B, LYPD6B, LYPLAL1, LYRM2, LYSMD3, MACC1, MAFK, MAGOHB, MAIP1, MAK16, MAP2K3, MAP2K4, MAP3K1, MAP3K2, MAP3K9, MAP4K3, MAP7, MARCHF6, MARCHF9, MARK3, MARVELD3, MBD6, MBIP, MBLAC2, MBNL1, MBTD1, MBTPS1, MCCC2, MCM6, MCM9, MCTS1, MDM4, MED10, MED13, MED13L, MED18, MED30, MED4, MED6, MEF2A, MEIS1, MEMO1, METTL6, MFSD1, MGME1, MIER3, MIOS, MIS18BP1, MISP, MIX23, MKI67, MKKS, MKRN1, MLH3, MMADHC, MNX1, MOB1A, MOB4, MON1B, MON2, MPDU1, MPHOSPH10, MPHOSPH8, MPZL2, MRPL13, MRPL15, MRPL17, MRPL19, MRPL21, MRPL22, MRPL3, MRPL30, MRPL46, MRPL47, MRPL55, MRPL57, MRPS14, MRPS18B, MRPS21, MRPS22, MRPS23, MRS2, MRTFB, MSH2, MSL1, MSL2, MSMO1, MSX2, MTDH, MTERF2, MTERF3, MTFP1, MTFR1L, MTFR2, MTG2, MTHFS, MTPAP, MTSS2, MTX2, MXD1, MYNN, MYO1B, N4BP2L2, NAA15, NAA16, NAA20, NAA25, NAA30, NAA50, NADK, NAMPT, NANP, NAPB, NAPG, NBN, NCAPG, NCAPG2, NCBP1, NCKAP1, NCOA2, NCOA5, NDC80, NDUFA5, NDUFA8, NDUFAF4, NDUFAF6, NDUFB1, NDUFB11, NDUFB2, NDUFC1, NDUFS3, NDUFV2, NEBL, NECAB1, NEDD1, NEDD8, NEIL3, NEMF, NET1, NEU1, NFAT5, NFIL3, NFKBID, NFKBIL1, NGDN, NGLY1, NHLRC2, NIBAN2, NIF3L1, NIPBL, NIPSNAP3A, NKRF, NME1-NME2, NNAT, NOAZFP, NOL11, NOL8, NOP58, NPDC1, NR1H2, NR3C1, NR4A2, NRF1, NSA2, NSMCE2, NSMF, NT5C2, NT5C3A, NTAQ1, NUDCD1, NUDT12, NUP153, NUP188, NUP205, NUP35, NUP54, NUP58, NUP85, NXNL2, OARD1, OCIAD1, ODR4, OGA, OLA1, ORC5, ORMDL1, OSBPL2, OSBPL7, OSGEP, OSGIN2, OTUD6B, OXSR1, P3R3URF-PIK3R3, PAICS, PAK2, PALB2, PALS1, PAN3, PANK3, PAPOLA, PARL, PARP6, PARPBP, PAWR, PBDC1, PCDHA12, PCK2, PCLAF, PCNX1, PCYOX1, PDCD10, PDCD2, PDCD2L, PDCD4, PDE12, PDP1, PDS5B, PERP, PET117, PEX13, PEX16, PFN2, PGBD3, PGD, PGGT1B, PGRMC1, PHB1, PHC2, PHC3, PHF1, PHF10, PHF14, PHF20L1, PHF3, PHIP, PHLPP2, PHOSPHO2, PIAS1, PIAS3, PICALM, PIGP, PIGX, PIGY, PITPNB, PJA2, PKP4, PLA2G15, PLD6, PLEC, PLEKHH3, PLK4, PLOD2, PLRG1, PLSCR1, PLXNA3, PMAIP1, PMPCB, PNISR, PNO1, POC5, POGZ, POLD3, POLE2, POLE4, POLG2, POLH, POLR1B, POLR1F, POLR2G, PPCS, PPFIA1, PPHLN1, PPIG, PPIL4, PPM1A, PPM1B, PPM1H, PPME1, PPP1CB, PPP1R11, PPP1R12A, PPP1R16A, PPP1R2, PPP2R5C, PPP2R5E, PPP3R1, PPP4R3B, PPP6C, PPP6R3, PPWD1, PRC1, PRDM4, PRDX1, PRDX6, PRIM1, PRKAB2, PRMT9, PROSER1, PRP4K, PRPF18, PRPF3, PRPF38B, PRPF39, PRPF4, PRPF40A, PRPF6, PRR11, PRR3, PRRC1, PRRC2A, PRRC2C, PSMA1, PSMA3, PSMA5, PSMA6, PSMB2, PSMB7, PSMC2, PSMC6, PSMD10, PSMD12, PSMD14, PSMD4, PSMF1, PSMG1, PSPC1, PTBP2, PTBP3, PTCD3, PTEN, PTGR2, PTPN18, PTPN22, PTPRK, PUM2, PXMP2, QTRT2, R3HCC1L, RAB11A, RAB18, RAB1A, RAB21, RAB22A, RAB25, RAB2A, RAB3D, RAB6A, RABEP1, RABGAP1, RABGGTA, RABIF, RAD21, RAD50, RAD54B, RAE1, RAF1, RALA, RANBP9, RAP1B, RAP2C, RAPGEF6, RAPH1, RARS2, RBBP5, RBBP7, RBIS, RBM17, RBM18, RBM25, RBM27, RBM33, RBM48, RC3H1, RC3H2, RCCD1, RCHY1, RCOR1, RDH13, RDH14, RDX, REEP5, REL, REV1, RFC3, RFC4, RFXAP, RHEB, RHOD, RHPN1, RIF1, RING1, RINT1, RIOK1, RIOK2, RIPK2, RIPK4, RITA1, RLF, RMI1, RMND5A, RMP64, RNF103, RNF114, RNF121, RNF13, RNF138, RNF139, RNF149, RNF151, RNF166, RNF168, RNF169, RNF19A, RNFT1, RO60, ROGDI, RP9, RPAP3, RPF1, RPF2, RPL22L1, RPP40, RPRD2, RPS6KB1, RRP15, RSBN1, RSBN1L, RSF1, RTF2, RTRAF, RUNX1, RWDD1, RXRB, RXYLT1, RYK, SACK1B, SACK1H, SAMD1, SAP30, SAPCD2, SAR1A, SARNP, SAYSD1, SCAF11, SCAF4, SCAF8, SCAMP1, SCYL2, SCYL3, SDE2, SDR42E1, SEC11A, SEC22A, SEC61A1, SEC62, SELENOH, SELENOK, SEMA3C, SENP5, SENP6, SEPTIN9, SERINC1, SERINC3, SESN1, SETD3, SETD5, SETD6, SETD7, SF3B1, SGO1, SGPP1, SH3BP5, SH3GLB2, SHISA2, SHMT2, SHOC2, SIDT1, SIGIRR, SIN3A, SIPA1L1, SIX4, SKA2, SKIC8, SLC12A9, SLC16A4, SLC19A2, SLC23A1, SLC25A10, SLC25A32, SLC25A36, SLC2A8, SLC30A5, SLC31A1, SLC35A1, SLC35G1, SLC39A9, SLC44A1, SLC6A14, SLC71A2, SLC7A6OS, SLC9A1, SLCO4A1, SMAD5, SMAD6, SMARCE1, SMC4, SMG1, SMG7, SMIM14, SMURF1, SNAPC1, SNRNP27, SNRNP48, SNRPC, SNW1, SNX14, SNX16, SNX2, SNX27, SOCS2, SOCS4, SOX15, SP2, SPAG9, SPATA2L, SPC25, SPCS2, SPCS3, SPDL1, SPICE1, SPOP, SPOPL, SPPL2A, SPR, SPRTN, SPRY1, SRBD1, SREK1, SRFBP1, SRP54, SRPK1, SRPK2, SRSF11, SS18, SSR1, SSR4, ST8SIA4, STAG2, STAM, STAT1, STAU1, STK3, STK38, STK4, STRAP, STRBP, STRN3, STT3B, STX16, STX17, STX6, STXBP3, STYX, SUB1, SUCO, SUDS3, SUGT1, SUPT16H, SUPT20H, SUPT4H1, SUV39H2, SYDE2, SYNE4, SYPL1, SYTL2, TADA1, TAF11, TAF1A, TAF3, TAF5, TANC2, TANK, TARS1, TASOR2, TATDN1, TAX1BP1, TAX1BP3, TBC1D17, TBC1D9, TBCA, TBK1, TBL1XR1, TCERG1, TEDC1, TENT2, TERF2IP, TESK1, TET2, TEX10, TEX2, TFAM, TFAP2A, TFG, TFRC, THAP12, THAP5, THAP6, THEM6, THOC2, THUMPD2, THUMPD3, TIAL1, TICRR, TIMCC, TIMM17B, TIMM9, TIMMDC1, TJP1, TLK1, TLK2, TM9SF3, TMBIM4, TMED10, TMED7, TMED8, TMEM126B, TMEM161B, TMEM164, TMEM167A, TMEM170A, TMEM183A, TMEM184A, TMEM184C, TMEM209, TMEM216, TMEM263, TMEM265, TMEM33, TMEM70, TMEM87B, TMOD3, TMX1, TNFRSF21, TNPO1, TNPO3, TOMM70, TOP2A, TOP2B, TOPBP1, TOX4, TP53INP1, TPD52, TPR, TPX2, TRAPPC6B, TRIM25, TRIM26, TRIM33, TRIM37, TRIM41, TRIM8, TRIP11, TRIP12, TRIP6, TRIQK, TRMO, TRMT11, TRMT61B, TRNT1, TRPM7, TRPS1, TRUB1, TSEN15, TSFM, TSPAN13, TSPAN15, TSPYL2, TSTD2, TSTD3P, TTC14, TTC19, TTC3, TTF2, TTK, TUBD1, TUT1, TWF1, TXLNG, TXNDC11, TYW5, U2SURP, UBA2, UBA3, UBALD1, UBE2A, UBE2B, UBE2E3, UBE2G1, UBE2Q1, UBE2W, UBL3, UBP1, UBQLN1, UBR2, UBR5, UBXN2B, UBXN4, UCHL5, UFL1, UFM1, UGCG, UGDH, UIMC1, UMPS, UNK, UQCRB, UQCRC2, URI1, USP1, USP11, USP14, USP16, USP25, USP3, USP32, USP38, USP39, USP53, USP8, USPL1, UTP15, UTP18, UTP23, UVRAG, VAPA, VAV3, VCPKMT, VEZT, VGLL4, VIRMA, VKORC1L1, VMA21, VMP1, VPS11, VPS13B, VPS26A, VPS28, VRK1, VTA1, VTI1B, WASHC4, WASL, WBP11, WDHD1, WDR26, WDR46, WDR73, WDR75, WDR89, WWOX, WWP1, XPA, XPNPEP3, XPO4, XPOT, XRCC5, XRN2, YBX3, YEATS4, YIPF3, YLPM1, YME1L1, YTHDC1, YTHDC2, YY1AP1, ZBTB10, ZBTB11, ZBTB25, ZBTB26, ZBTB33, ZBTB38, ZBTB41, ZBTB43, ZC3H11A, ZC3H13, ZC3H14, ZC3H8, ZC3HAV1, ZCCHC10, ZCCHC9, ZCRB1, ZDHHC12, ZDHHC20, ZFAND1, ZFAND5, ZFAND6, ZFR, ZFYVE16, ZHX1-C8orf76, ZMYM2, ZMYM5, ZMYND11, ZNF142, ZNF148, ZNF219, ZNF276, ZNF292, ZNF337, ZNF367, ZNF410, ZNF513, ZNF622, ZNF638, ZNF641, ZNF654, ZNF664, ZNF688, ZNF786, ZNF800, ZRANB1, ZRANB2, ZSCAN2, ZUP1, ZZZ3
Column: 13059_2021_2465_MOESM2_ESM.xlsx-NucS10-gene
Caption: lists were found in Additional file 1: Suppl. Notes, Fig. S16 and Additional files **2**  Additional file 2. The lists of cell type-specific NucSs-genes for MCF7

Genes (1571): AARD, ABCD1, ABHD11, ABHD15, ABTB2, ACAA1, ACADS, ACHE, ACKR3, ACOT4, ACSF2, ACTL10, ACTRT3, ADCK5, ADCY6, ADGRG1, ADGRG6, ADM, ADRM1, AFTPH, AGAP2, AGFG2, AGPAT2, AGR2, AGR3, AIF1L, AKAP5, AKR1E2, AKT1, AKT2, ALDH3A2, ALDH3B2, ALDOA, ALG10, ALKBH2, ALKBH6, AMMECR1, AMOTL2, AMZ1, ANKRD13D, ANKRD35, ANKRD39, ANKRD49, ANKRD9, ANKZF1, ANTKMT, ANXA2, ANXA9, AP1G2, AP1M2, AP1S3, AP5B1, AP5S1, APEX2, APH1A, APOF, APOM, APRT, AQP3, ARF5, ARFRP1, ARHGAP27, ARHGAP32, ARHGDIA, ARHGEF1, ARHGEF17, ARHGEF19, ARL2, ARL6IP4, ARL6IP5, ARMC7, ARMCX3, ARMCX5, ARMCX6, ARPC1B, ARRB2, ARRDC1, ASB13, ASB8, ASCL2, ASCL5, ASS1, ASTE1, ATF5, ATG16L2, ATG9A, ATP23, ATP2A3, ATP5F1E, ATP6AP1, ATP6V0C, ATP6V0E2, ATXN7L3, ATXN7L3B, AUP1, B3GALNT1, B3GALT2, B3GALT4, B3GALT6, B3GNT3, B4GALNT1, B4GALNT4, B4GALT7, BAD, BARX2, BATF, BCAT2, BCDIN3D, BCL2L11, BCL2L12, BCL2L2, BCOR, BCS1L, BDH1, BHLHE40, BICDL2, BIK, BIRC5, BLCAP, BLOC1S1, BLOC1S3, BLOC1S4, BLVRA, BLVRB, BMP4, BMP5, BNIP3L, BOD1, BOK, BOLA1, BORCS6, BRD2, BRI3BP, BSPRY, BST2, BTBD6, BTG2, BTRC, BUB3, C10orf95, C11orf52, C11orf68, C11orf98, C12orf57, C15orf61, C16orf46, C17orf100, C17orf58, C19orf33, C19orf73, C1GALT1C1L, C1QTNF6, C1orf159, C1orf174, C1orf35, C1orf52, C1orf53, C1orf56, C20orf204, C21orf58, C22orf15, C2CD4D, C2orf15, C2orf68, C2orf69, C4orf46, C6orf141, C6orf47, C7orf25, C8G, C8orf33, C8orf82, C9orf40, C9orf78, CA2, CACFD1, CACNB3, CALCOCO2, CALHM2, CALML5, CANT1, CARHSP1, CASZ1, CBFA2T3, CBLN3, CBR1, CBX2, CBX4, CBX8, CBY3, CCDC107, CCDC117, CCDC120, CCDC142, CCDC183, CCDC28A, CCDC87, CCN5, CCND1, CCND3, CCNE2, CCNL1, CCNQ, CCPG1, CD68, CDC25B, CDC42BPG, CDC42SE1, CDC50B, CDCA3, CDCA5, CDIPT, CDK17, CDK18, CDKN1A, CDKN1B, CDKN2C, CDR2L, CDS1, CDT1, CEACAM5, CEBPA, CEBPB, CELSR1, CELSR2, CENPA, CENPB, CEP19, CETN2, CFAP184, CFAP276, CFAP418, CFL1, CFL2, CGGBP1, CHAC2, CHCHD10, CHCHD2, CHCHD5, CHMP4A, CHMP4C, CHPF, CHPT1, CHRAC1, CHRNA5, CHST12, CHST14, CHTF18, CIAO2B, CIART, CIB1, CIMIP2A, CISD3, CISH, CITED2, CITED4, CKAP4, CLBA1, CLCF1, CLCN3, CLDN15, CLDN3, CLDN4, CLDN7, CLDN9, CLDND2, CLIC3, CLMN, CLTB, CMBL, CNKSR1, CNNM3, CNNM4, CNOT3, CNPPD1, CNPY4, COA5, COBLL1, COMMD3, COMMD4, COPS6, COPS7A, COPS9, CORO1A, CORO1B, COX14, COX6A1, COX6C, COX7B, CPLANE2, CRABP2, CRB3, CREB3L4, CREBL2, CREBRF, CREBZF, CREG1, CRIP1, CRIP2, CSNK1D, CSRNP1, CTDNEP1, CTDSP1, CTSB, CTSD, CTSH, CXCL16, CXXC1, CYB561D2, CYB5R1, CYC1, CYP1B1, CYP2R1, CYSRT1, DAGLA, DALRD3, DAXX, DAZAP1, DBP, DCAF11, DCLRE1A, DCLRE1B, DCST1, DCTPP1, DCXR, DDAH2, DDIT4, DDX39A, DDX5, DECR2, DEGS1, DEGS2, DENND2D, DEXI, DHFR2, DHRS13, DHRS7, DIMT1, DKK1, DLL1, DLX1, DLX2, DMPK, DMRTA1, DMWD, DMXL2, DNAAF2, DNAJA1, DNAJA4, DNAJC1, DNAJC14, DNAJC22, DNAJC9, DNASE2, DNLZ, DNPH1, DOK7, DONSON, DORIP1, DPM3, DPP7, DRC4, DRD1, DTD2, DUS1L, DUSP1, DUSP12, DUSP2, DUSP28, DUSP4, DUSP8, DXO, DYNC2I2, DYNLT3, E2F2, E2F8, EBAG9, EDN1, EEF1A1, EEF1A2, EEF1AKMT4, EFHD2, EFNA1, EFNA3, EFNB3, EGLN2, EGR1, EGR3, EID2, EIF4A2, EIF4G1, EIF5, EIF5A, ELF3, ELF4, ELL2, ELL3, ELMO3, ELOVL1, ELOVL7, ELP5, EMC6, EMC9, EME2, EN2, ENDOG, ENO1, ENPP1, ENSA, ENTPD2, EPB41L1, EPCAM, EPHB3, EPM2AIP1, EPN1, EPN3, EPPK1, EPS8L1, EPS8L2, ERBB3, ERICH2, ERLN, EVPL, EXOC3L1, EXOSC6, F11R, F12, FAAP20, FAIM, FAM110A, FAM110C, FAM120AOS, FAM174A, FAM174B, FAM178B, FAM217B, FAM241A, FAM241B, FAM32A, FAM3A, FAM43A, FAM50A, FAM89B, FAM8A1, FASN, FASTKD5, FBP1, FBRS, FBRSL1, FBXL16, FBXL6, FBXL8, FBXO27, FBXO34, FBXO41, FBXO46, FBXW5, FEM1A, FGF11, FGFR1OP2, FIGN, FKBP11, FKBP2, FKBP4, FLRT3, FMC1, FNDC10, FOXA1, FOXD2, FOXO6, FOXRED2, FRAT1, FRMD8, FSTL3, FUT4, FUZ, FXYD3, FZD1, FZD5, G6PD, GAA, GABARAPL2, GADD45B, GADD45G, GALK1, GALNT4, GAREM1, GAS2L1, GASK1B, GATA2, GATA3, GATAD1, GATD3, GBA1, GBX2, GCA, GCC1, GCH1, GDF15, GDPGP1, GEMIN4, GFER, GFUS, GINS2, GJD3, GLI4, GLRX2, GLTP, GLTPD2, GMIP, GMPPA, GNAS, GNB2, GNG10, GNG3, GOLT1A, GPAA1, GPC1, GPD1L, GPR137, GPR157, GPR160, GPR27, GPR87, GPRC5C, GPRIN1, GPRIN3, GPS1, GPS2, GPX8, GRB7, GREB1, GRHL3, GRINA, GSC, GSTK1, GSTM3, GSTT1, GSTZ1, GTF2H4, GTF3A, GTPBP2, GTPBP8, GUK1, H1-10, H1-2, H1-3, H1-4, H1-5, H2AC11, H2AC12, H2AC13, H2AC14, H2AC15, H2AC21, H2AC25, H2AC4, H2AC6, H2AC8, H2AJ, H2AZ1, H2BC11, H2BC13, H2BC14, H2BC15, H2BC26, H2BC9, H3-3B, H3C10, H3C11, H3C12, H3C2, H3C3, H3C6, H3C7, H3C8, H4C1, H4C11, H4C12, H4C13, H4C16, H4C2, H4C3, H4C4, H4C5, H4C6, H4C7, HAGHL, HAX1, HCAR1, HCN3, HDAC11, HDDC3, HDHD3, HDHD5, HEBP1, HECA, HEMK2, HENMT1, HES1, HES6, HHEX, HID1, HIGD2B, HINT1, HINT2, HINT3, HIRIP3, HLA-DMA, HLA-DQB1, HLA-DRB1, HMG20B, HMGN2, HNMT, HNRNPA2B1, HNRNPA3, HNRNPAB, HNRNPH1, HNRNPH2, HNRNPL, HOMER2, HOMEZ, HOOK2, HOXA10, HOXA13, HOXA5, HOXC11, HOXC13, HOXC6, HPS6, HR, HSBP1, HSD17B10, HSD3B7, HSH2D, HSP90AA1, HSPA13, HSPA1A, HSPA1L, HSPA5, HSPB1, HTATSF1, HTRA2, HYPK, IDH3G, IDI1, IER3, IER5, IER5L, IFI27, IFI44, IFI6, IFIT1, IFIT5, IFITM10, IFT22, IFT25, IGIP, IKBKG, IKZF2, IL4R, IMPDH1, INAFM2, INAVA, INHA, INHBB, INO80B, INPP5E, IPO4, IQCC, IRAK1, IRF2BP1, IRF2BPL, IRF3, IRF5, IRF7, IRF9, IRX2, IRX3, IRX5, ISOC1, ITGB1BP1, ITPKC, ITPRID2, JAG2, JAGN1, JMJD7, JMJD8, JPT2, JTB, JUN, JUNB, JUND, JUP, KAT2B, KAT5, KBTBD6, KBTBD7, KCNC3, KCNJ3, KCNK1, KCNK15, KCNK5, KCNK6, KCNMB3, KCNN4, KDF1, KDM6B, KHDC4, KHNYN, KIF21A, KIF3C, KIFC2, KLF10, KLF4, KLF5, KLF9, KLHL31, KLHL35, KLLN, KRT10, KRT19, KRT8, KRT81, KRT83, KRT86, LACTB, LAD1, LAGE3, LAMA5, LCAT, LDHD, LENG1, LENG9, LFNG, LGALS3, LHX1, LIN37, LIN7A, LIPH, LIPT2, LMNTD2, LMTK3, LMX1B, LNPEP, LOC391322, LOXL1, LPAR2, LPIN3, LRATD2, LRCH4, LRIF1, LRP10, LRRC10B, LRRC14, LRRC24, LRRC26, LRRC57, LRRC61, LRRC73, LRTOMT, LSR, LTA4H, LTBP3, LTBR, LTC4S, LURAP1L, LXN, LY6E, LYPD3, LYPD6B, LYPLA2, MACC1, MAF1, MAFB, MALL, MAN2A2, MANEAL, MAP10, MAP2K3, MAPK3, MARCHF9, MARS2, MARVELD3, MAST4, MATCAP1, MAZ, MBD4, MBD6, MBLAC2, MCEE, MCRIP2, MDK, MDP1, MED18, MEGF9, MEIS3, MELTF, MEN1, MEPCE, MESP1, MEST, METRN, METRNL, METTL1, METTL23, MEX3B, MIDN, MIEF2, MIMS2, MINDY1, MISP, MISP3, MKRN2OS, MKS1, MLLT11, MLST8, MMP17, MMP24OS, MNX1, MOV10, MPP7, MPV17L2, MPZL2, MPZL3, MRGBP, MRI1, MRPL11, MRPL16, MRPL24, MRPL28, MRPL36, MRPL40, MRPL41, MRPL49, MRPL53, MRPL55, MRPL9, MRPS18B, MRPS2, MRPS24, MRPS26, MRPS34, MSRB1, MSX2, MT1X, MTA2, MTERF2, MTFP1, MTMR4, MXD1, MXD3, MYC, MYCL, MYD88, MYORG, MZB1, MZT2A, N4BP3, NAA10, NAB2, NABP2, NACA, NADK, NANOS1, NAPEPLD, NAT14, NCBP2AS2, NCOA2, NDOR1, NDUFA1, NDUFB11, NECAB3, NECTIN2, NECTIN4, NELFB, NELFE, NEU1, NFE2L1, NFKB2, NFKBIA, NFKBID, NHP2, NICOL1, NMB, NME3, NME6, NNAT, NOL3, NOP56, NOS1AP, NOTCH3, NOXA1, NPC2, NPDC1, NPRL2, NPY1R, NQO1, NR2C2AP, NR4A2, NRARP, NRM, NSMCE3, NSMF, NSUN5, NT5C, NUBP2, NUCLEOLIN, NUDT14, NUDT16L1, NUDT17, NUDT18, NUDT19, NUDT22, OAS1, OAZ3, OBSL1, OGFR, ORAI3, ORMDL2, ORMDL3, OSGIN1, OSR2, OTULINL, OTX1, OVOL1, OXSM, P2RY13, P2RY2, P2RY6, PACSIN3, PAGR1, PAM16, PAQR4, PARD6B, PARP10, PARP16, PAXX, PBDC1, PBX2, PCBD1, PCDH1, PCDHA11, PCDHA12, PCDHA13, PCDHB16, PCDHB3, PCDHGC4, PCED1A, PCGF1, PCNA, PCSK1N, PCYT2, PDCD5, PDCD7, PDF, PDGFB, PDIK1L, PDK3, PDZD11, PERP, PEX11A, PEX12, PEX16, PEX39, PFN2, PFN4, PGCKA1, PGP, PHC2, PHETA1, PHOSPHO2, PHPT1, PIAS3, PIDD1, PIERCE1, PIGH, PIH1D1, PIK3R2, PIP4P1, PITPNM1, PITX1, PKMYT1, PKP1, PKP3, PLA2G15, PLD6, PLEKHA7, PLEKHN1, PLK1, PLK2, PLP2, PLPP5, PLSCR3, PNKD, PNKP, PNN, PNP, PNRC1, PODXL2, POLD2, POLD4, POLE3, POLG, POLR1H, POLR2H, POLR2K, POP5, POP7, PPARG, PPARGC1B, PPDPF, PPFIA3, PPIB, PPIC, PPIF, PPM1K, PPP1R10, PPP1R11, PPP1R13B, PPP1R2, PPP1R26, PPP1R27, PPP1R35, PPP1R3B, PPP1R3C, PPP1R3D, PPP1R3F, PPP1R9B, PPP3CA, PPP4C, PPT2, PRDX2, PRELID3B, PREX1, PRICKLE3, PRKCD, PRKCH, PRMT5, PROB1, PROM2, PROSER2, PRPH, PRR13, PRR14, PRR15, PRR15L, PRR7, PRRG2, PRRT3, PRSS22, PRSS27, PRXL2A, PRXL2B, PSMA7, PSMB6, PSMC3IP, PSMD7, PSMD8, PSME1, PSME2, PSMG3, PSTK, PTGES2, PTK6, PTPN18, PTPN6, PTPRE, PTRH1, PUS1, PUSL1, PYCARD, PYCR1, PYCR3, QNG1, RAB11B, RAB24, RAB25, RAB26, RAB29, RAB3A, RABIF, RAD51C, RAMAC, RAMP3, RAP2B, RAP2C, RAPGEFL1, RASSF7, RBBP8NL, RBCK1, RBM15, RBM23, RBM38, RBM4, RBM47, RBM4B, RCC1, RCCD1, RCE1, RDH14, RECQL4, REEP4, REM2, REPIN1, RERG, RET, RETREG2, RFESD, RFX5, RFXAP, RGL2, RGS16, RGS19, RGS9BP, RHEBL1, RHOB, RHOD, RHOU, RHOV, RHPN1, RIN1, RING1, RINL, RIOX1, RIPK4, RIPPLY3, RMI1, RNASEH2C, RNASEL, RNF103, RNF166, RNF187, RNF207, RNF208, RNF223, RNF224, RNF225, RNF32, RNF43, RNF44, RNF5, RNFT1, ROGDI, RP9, RPA3, RPL10, RPL11, RPL13, RPL17, RPL18, RPL22L1, RPL32, RPL34, RPL39, RPL6, RPL7, RPL7A, RPP25, RPP25L, RPP38, RPP40, RPRM, RPS11, RPS13, RPS14, RPS18, RPS19, RPS19BP1, RPS2, RPS24, RPS29, RPS4X, RPS7, RPS9, RPUSD3, RRM2, RRP36, RTL10, RTL8A, RTL8B, RTL8C, RTN4RL1, RUNDC3A, S100A10, S100A11, S100A14, S100A16, S100P, SAC3D1, SACK1H, SAMD1, SAMD11, SAMD15, SAMD9, SAP18, SAP30, SAPCD2, SAR1B, SAT2, SAYSD1, SBDS, SCAMP2, SCAMP3, SCAMP5, SCAND1, SCAND3, SCN1B, SCO2, SCPEP1, SDF2L1, SDR39U1, SELENBP1, SEMA4C, SENP8, SEPHS2, SEPTIN1, SEPTIN4, SERINC4, SERTAD1, SERTAD3, SETD1B, SETD9, SETMAR, SF3B4, SFN, SFR1, SFT2D3, SH2D3A, SH3BP2, SHFL, SHH, SHISA2, SHISA9, SIK1, SIVA1, SIX2, SIX5, SLC10A3, SLC16A13, SLC16A6, SLC22A5, SLC25A1, SLC25A19, SLC25A29, SLC25A30, SLC25A5, SLC27A3, SLC29A3, SLC2A1, SLC2A4RG, SLC2A6, SLC30A1, SLC31A2, SLC33A2, SLC35A2, SLC35B2, SLC35C1, SLC35D2, SLC35F6, SLC35G1, SLC38A2, SLC39A13, SLC39A6, SLC39A7, SLC46A1, SLC46A3, SLC4A2, SLC50A1, SLC52A2, SLC5A6, SLC6A14, SLC75A1, SLC7A5, SLC9A2, SLCO3A1, SLITRK6, SMCR8, SMIM11, SMIM22, SMIM29, SMIM30, SMIM5, SMPD2, SMUG1, SNAPIN, SNN, SNRNP35, SNX18, SNX3, SOCS1, SOCS3, SOWAHB, SOX12, SP6, SPACA9, SPAG8, SPDEF, SPEF1, SPESP1, SPHK1, SPIN2B, SPIN3, SPINT1, SPINT2, SPIRE2, SPOUT1, SPR, SPRYD4, SPSB1, SPTBN2, SPTSSB, SRF, SRP68, SRR, SRSF1, SRSF3, SRSF6, SRSF7, SRSF8, SSH3, SSR4, ST14, ST3GAL4, ST6GALNAC2, ST8SIA4, STAM2, STC2, STK26, STMN3, STPG3, STUB1, STX1A, STX3, STXBP2, SULT2B1, SUV39H1, SWSAP1, SYNE4, SYNGR2, SYNGR3, SYT12, SYTL1, TACSTD2, TAF10, TAF13, TAF3, TAF5, TAP1, TAPBP, TAPBPL, TBC1D10A, TBC1D30, TBCC, TBL2, TBX6, TC2N, TCEAL1, TCEAL3, TCEAL4, TCF19, TDRKH, TEAD3, TEDC1, TEDC2, TENT5A, TESK1, TFAP2A, TFAP2C, TFF1, TFF3, TGFA, TGFB3, THAP10, THAP3, THAP7, THBD, THBS1, THEM6, THG1L, THNSL1, THRB, TIFA, TIGD2, TIGD3, TIMCC, TIMM17B, TIMM8A, TINF2, TIPIN, TJP3, TLCD1, TLNRD1, TM7SF2, TM9SF1, TMC4, TMC6, TMCC1, TMED9, TMEM102, TMEM106C, TMEM121, TMEM134, TMEM141, TMEM150C, TMEM167B, TMEM185A, TMEM185B, TMEM223, TMEM231, TMEM238, TMEM254, TMEM256, TMEM265, TMEM41A, TMEM54, TMEM65, TMEM70, TMEM79, TMEM88, TMUB1, TMX4, TNFRSF10C, TNFRSF18, TNK1, TOB1, TOMM5, TP53I13, TP53I3, TPRA1, TPRKB, TPRN, TRADD, TRAF4, TRAF7, TRAPPC1, TRAPPC14, TREX1, TRIM17, TRIM31, TRIM41, TRIM45, TRIM56, TRIP6, TRMO, TRMT112, TRPT1, TSC22D1, TSC22D3, TSEN54, TSLIG3C, TSPAN1, TSPAN13, TSPAN15, TSPYL2, TSPYL5, TSSK6, TSTD1, TSTD3P, TTC39A, TTC5, TTC9, TUBB, TUBB4B, TUSC1, TUT1, TWF1, TYMS, TYSND1, UBA1, UBB, UBC, UBE2M, UBL4A, UCP2, UFSP1, ULK3, UNC119, UNC45A, UNC50, UNC5CL, UNC93B1, UPK2, UQCC2, UQCC3, USP11, USP27X, USP35, VAMP8, VARS2, VGF, VKORC1, VMA21, VMA22, VMO1, VPS11, VPS28, VPS37D, VPS50, VPS51, VWA7, WBP1, WDR24, WDR73, WDR81, WDR97, WNK2, WNT7B, WWOX, XRCC3, YBEY, YBX2, YDJC, YIF1A, YIF1B, YPEL2, YPEL3, YPEL5, ZBED3, ZBTB10, ZBTB22, ZBTB25, ZBTB33, ZBTB34, ZBTB42, ZBTB45, ZBTB9, ZC3H12A, ZDHHC12, ZFAND2A, ZFP36, ZFTA, ZIC5, ZMYND19, ZNF114, ZNF213, ZNF276, ZNF296, ZNF34, ZNF365, ZNF414, ZNF428, ZNF436, ZNF446, ZNF467, ZNF48, ZNF512B, ZNF517, ZNF580, ZNF620, ZNF641, ZNF688, ZNF692, ZNF703, ZNF707, ZNF740, ZNF747, ZNF750, ZNF764, ZNF768, ZNF771, ZNF774, ZNF784, ZNF785, ZNHIT2, ZNRF2, ZSCAN2, ZSWIM1, ZWINT, ZXDA, ZXDB
Column: 13059_2021_2465_MOESM2_ESM.xlsx-NucS11-gene
Caption: lists were found in Additional file 1: Suppl. Notes, Fig. S16 and Additional files **2**  Additional file 2. The lists of cell type-specific NucSs-genes for MCF7

Paper: PMC8390234 (part 4 of 6)
